Paper: PMC6785200
Gene lists read by software from the paper's tables and supplementary files (Rummagene). Names were converted to human gene symbols, whatever the organism studied; row order is not kept.

Column: v1.xml-Table_1-Gene
Genes (5): CYP2E1 UGT1A1 UGT1A6 SULT1A1 UGT1A9
